Paper: PMC8209576
Gene lists read by software from the paper's tables and supplementary files (Rummagene). Names were converted to human gene symbols, whatever the organism studied; row order is not kept.

Column: CAM4-10-4017.nxml--Gene; CAM4-10-4017.nxml--Ensemble_ID
Caption: We first conducted a differential analysis of these 311 genes. There were **2**  The information of five glycolysis‐related genes in the gene signature for patients with lung squamous cell carcinomaENSG00000156510ENSG00000162688ENSG00000164904ENSG00000141526ENSG00000100253
Genes (5): AGL, SLC16A3, MIOX, HKDC1, ALDH7A1
